Source: Rummagene, which extracts columns of genes from supplementary tables. Genes are given as human symbols even where the study used another organism, and not in the table's order.

Genes (22): CXCL10, CXCL9, GATA3, HIF1A, HK1, HPRT1, IFNG, IL10, IL17A, IL2, IL4, IL6, MPO, PDHA1, PKM, PPARA, S100A9, TBX21, TGFB1, TLR2, TLR4, TNF
Column: fimmu-11-01808.nxml--Gene
Caption: immunity, as well as cellular metabolism. The genes and corresponding primers are shown in **Table 1**  List of genes and primers used in gene expression analysisCXCL9CXCL10GATA3HIF1AHK1HPRT1IFNGIL2IL4IL6IL10IL12IL17MPOPDHA1PKMPPARARORrtS100A9TBETTGFB1TLR2TLR4TNFA

Genes (13): HIF1A, HK1, IL17A, IL2, IL4, IL6, MPO, PKM, PPARA, RORA, S100A9, TGFB1, TNF
Column: Table_1.docx-2-Gene
Caption: of hematological parameters at 6, 12, and 24 h after inoculation was shown in **Supplementary Table 1**  Click here for additional data file

Paper: PMC7438575
